Paper: PMC12692759
Gene lists read by software from the paper's tables and supplementary files (Rummagene). Names were converted to human gene symbols, whatever the organism studied; row order is not kept.

Column: molecules-30-04584.nxml-Table_6-Peak
Genes (5): C4A C5 C2 C6 C3
